Paper: PMC11343843
Source: Rummagene, which extracts columns of genes from supplementary tables. Genes are given as human symbols even where the study used another organism, and not in the table's order.

Column: 41540_2024_417_MOESM2_ESM.xlsx-Protein_gold_standard-Unnamed_1
Genes (44): POLDIP3, TSC1, PPARGC1A, NFKB1, FOXO1, MTOR, FAS, ULK1, TSC2, ATF4, HNF4A, MTHFD2, FOXO3, MT-CO2, CAD, RHEB, LIPE, TXNIP, TFEB, HMGCR, EIF4B, ELAVL1, IFI27, SLC2A1, TP53, PDCD4, PRRT2, UVRAG, AKT1, PRKG1, SGK1, ATG14, CRTC2, EIF4E, MFF, PIK3C3, SLC2A4, CREB1, HIF1A, SREBF1, MAPK7, PFKFB3, PCK2, RPS6KB1

Column: 41540_2024_417_MOESM2_ESM.xlsx-Protein_gold_standard-Unnamed_2
Genes (73): NFKB1, ATG14, RHEB, MFF, BECN1, LPIN1, CRTC1, CDKN1B, EIF4EBP1, PRKG1, SLC2A4, ATG9B, PDCD4, SLC2A1, RELA, MTHFD2, AKT1, ELAVL1, PRKCD, HMGCR, EIF4B, CDKN1A, PRKCE, PRKCA, TSC1, GYS1, AKT2, PCK1, LIPE, MAPK7, GLUL, PTGS2, EIF4E, CPT1A, FOXO1, PPARGC1A, ATG9A, RPS6KB1, ACACA, HIF1A, NFE2L2, MLXIPL, PRKCG, PFKFB2, HNF4A, CRTC2, FASN, CCNB1, PRKCZ, PFKFB3, CCNA1, UVRAG, EEF2K, TP53, ACACB, SIRT1, ATF4, EEF2, SREBF1, TXNIP, FOXO3, POLDIP3, CREB1, TSC2, CRY1, PIK3C3, SGK1, ULK1, CRY2, CAD, MTOR, TFEB, GYS2

Column: 41540_2024_417_MOESM4_ESM.xlsx-TFs-Transcription_factors_inferred_with_TFEA_Phosphoscore_or_TFEA_PhosphoScore_in_training_dataset
Genes (74): BMAL1, HMGA1, ESRRG, MAX, JUNB, NR2C2, EP300, KDM5A, TRIM28, FOXO1, PPP1R13L, CTNNB1, BCL10, REST, NANOG, SP3, MYCN, MECP2, STAT2, NFIX, SF1, DDIT3, FOXO4, POU2F1, HBP1, ESR1, ZIC1, RBBP8, HOXA9, NFIA, RB1, TP53, ATF3, SUFU, JUND, KAT2B, NUP98, KAT5, ATF6, MNX1, OLIG2, ATF2, HMGA2, VDR, MEF2D, USP16, MRTFA, SREBF1, NFATC3, STAT3, NR2F2, SMAD5, NEUROD1, XBP1, RUNX1, NFKB1, FOXM1, NFAT5, EGR3, CIC, NCOA3, ETV3, HIF1A, JDP2, YAP1, HSF1, SREBF2, PRDM1, NFYA, TWIST1, FOXO3, ATF4, ATF7, TP53BP1

Column: 41540_2024_417_MOESM4_ESM.xlsx-KIN_PHOS-Kinases_or_phosphatases_inferred_with_KSEA_Phosphoscore_or_KSEA_PhosphoScore_in_training_dataset
Genes (95): SLK, HUNK, PFKFB2, CDK19, PRKCE, HIPK3, CDK10, ULK1, ATR, HIPK4, NEK3, CDK17, IKBKE, CAMK2G, MAP3K3, PIK3C2A, MARK1, CDK4, CDK1, PINK1, PRKAA1, SQSTM1, PLK4, PRKAG1, AURKA, NLK, RPS6KA3, PKN1, TSSK2, GRK2, SRC, PAK1, PRKDC, PRKAG2, PAK6, CDK12, MAP3K13, PAK3, CAMK4, PDPK1, PAK2, ATM, PRKCA, PRKACA, NME1, PAK5, DUSP8, MAPK14, MARK2, TBK1, PRKAB1, GRK6, PTPRA, PRKAG3, GRK3, MASTL, NEK9, AKT1, LIMK2, WEE1, LATS1, MARK3, IRAK1, CDK6, NEK1, CCND3, STK39, CDK8, PI4KB, RPS6KB1, MAP3K8, VRK1, PAK4, MAPK1, PLK1, GRK4, CDK20, RPS6KA1, STK33, CDK18, CDK11B, CDK14, PRKCD, NADK, NUAK1, MARK4, TTBK1, EEF2K, BRSK2, PTPN12, BRAF, ARAF, CHUK, GRK5, MAPK3

Column: 41540_2024_417_MOESM4_ESM.xlsx-OTHER-Other_signaling_proteins_inferred_with_PhosphoScore_in_training_dataset
Genes (94): STIM1, SLC39A7, MAPT, EPS15, EIF4EBP1, MDC1, CRTC2, PRKAR2B, RPTOR, STMN1, KLC2, RBL2, RBM17, DNMT1, ACACA, PLCB3, HNRNPH1, SMC3, NIFK, STARD10, NDRG2, CAP1, RABEP1, UNG, PRKAR1A, NHERF1, CTNND1, ARHGEF7, TOP2A, GAB2, DPYSL2, REPS1, RANGAP1, SLC12A2, CARHSP1, MAPK8IP3, EEF1D, POLR2A, CLIP1, MAP4, VCPIP1, ATG9A, RRM2, ZFP36, TPD52, GTF2F1, SRSF1, CDCA5, SUPT5H, MAP2, VAMP4, MCM2, NOLC1, CERS4, TRAF2, IRS2, KAT7, ZFP36L1, FLCN, RSF1, CROCC, MARCKS, IRS1, MACF1, PDCD4, PPP1R12A, ITGB4, AXIN1, NUP50, RAB11FIP1, TAGLN2, DNAJC5, DNM1, KIF13B, TSC2, MCC, PIMREG, RPS6, HMGN1, CDKN1B, ARHGEF2, HSP90AA1, LIMA1, PPP1R2, RAD9A, HSP90AB1, CCP110, SLC9A1, SMC1A, WDR62, SNX27, AHNAK, GYS1, PARN

Column: 41540_2024_417_MOESM6_ESM.xlsx-Sheet1-Best_result_of_parameters_tuning_of_protein_activity_inference_Step_1_of_SignalingProfiler_2_0
Genes (93): PTPRA, CERS4, NFIA, MNX1, ATF4, PRKCE, PRKCA, PRKCD, MAPK1, NEK3, MAP3K13, MASTL, PTPN12, PRKAG2, MARK1, VDR, MAP3K8, EIF4EBP1, FOXO3, HSF1, EEF1D, MCC, FOXO4, FOXM1, AURKA, MAPK8IP3, HIF1A, PIMREG, ETV3, DUSP8, AXIN1, MARK2, STAT3, CAMK2G, HUNK, GRK5, TP53, ATF2, MACF1, WEE1, IKBKE, POLR2A, GRK2, YAP1, JDP2, RPS6KB1, ESR1, PPP1R2, STIM1, PRKAA1, SUFU, MRTFA, PRKAG1, SNX27, GRK4, LATS1, GRK3, PRKAB1, CRTC2, IRS2, MAP4, NEK1, CROCC, PRKAG3, MTOR, IRAK1, CDK11B, MARK4, ULK1, MAPT, FOXO1, STK39, MARK3, STMN1, POU2F1, NDRG2, GRK6, RBL2, CDK12, ZFP36, SREBF2, SREBF1, MYCN, TOP1, NEK9, MDC1, CHUK, ATG9A, NME1, IRS1, TSC2, BRSK2, AKT1

Column: 41540_2024_417_MOESM9_ESM.xlsx-Nodes-Best_model_nodes_of_training_dataset; 41540_2024_417_MOESM9_ESM.xlsx-Edges-Unnamed_1
Genes (95): CDC27, SREBF2, STAT3, PRKCE, MDC1, STK11, PTPRA, SREBF1, GRK2, TRAF6, STIM1, CDKN1A, MAP3K8, VDR, BRSK2, HSF1, TP53, AURKA, PRKCA, PRKAA1, MAPT, CHUK, JDP2, AXIN1, EIF2S1, FOXO1, YAP1, MACF1, BTRC, FOXO4, MAPK14, PRKCD, GSK3B, CSNK2A1, MARK3, HIF1A, PRKACA, STK4, WNK1, MAP2K2, LATS1, PDPK1, ULK1, IRAK1, ATF2, MASTL, MAPK3, MARK4, EGFR, TSC2, CCNB1, ESR1, RPS6KA3, CRTC2, PRKAR1A, PPP1R2, CDK5, RBL2, PRKDC, PLK1, MTOR, TOP1, MRTFA, PIK3CG, NFKB1, POLR2A, ZFP36, ATF4, MYCN, PRKAG1, LCK, RPS6KB1, POU2F1, STK39, ATG9A, NME1, FOXO3, NUAK1, WEE1, MARK1, NEK9, MARK2, PTPN12, STMN1, IRS1, AKT1, ATM, EIF4EBP1, CDK2, SGK1, IRS2, SUFU, MAPK1, FOXM1, CROCC

Column: 41540_2024_417_MOESM9_ESM.xlsx-Edges-Best_model_edges_of_training_dataset
Genes (62): STK4, NFKB1, RPS6KA3, EIF2S1, PRKCA, TRAF6, NUAK1, IRAK1, STAT3, WNK1, TP53, CHUK, MARK1, IRS2, TSC2, JDP2, LCK, LATS1, CDK2, PRKDC, MAPK14, PRKCD, PRKAA1, CSNK2A1, PDPK1, BTRC, CCNB1, ESR1, ATM, AKT1, WEE1, PRKACA, MAPK1, MAPK3, ULK1, CRTC2, EIF4EBP1, GRK2, CDK5, MARK2, PRKCE, MTOR, AURKA, SGK1, MAP2K2, RPS6KB1, YAP1, SREBF1, EGFR, PRKAR1A, STK11, FOXO3, ATF2, PLK1, IRS1, PRKAG1, AXIN1, PIK3CG, MAP3K8, GSK3B, CDKN1A, CDC27

Column: 41540_2024_417_MOESM10_ESM.xlsx-Olsen_et_al_gold_standard-Unnamed_1
Genes (45): MAPK1, NCK1, CDKN1A, SRC, GSK3B, SOS1, RPS6KB1, CAMK2G, CAMK1D, BAD, CDKN1B, SOS2, CAMK2D, ABL1, MTOR, BRAF, AKT2, MAPK8, AKT3, JUN, AKT1, HRAS, MYC, STAT5A, NRAS, JAK2, MAP2K2, PIK3CA, GRB2, SHC1, MAPK3, CAMK4, KRAS, ARAF, CAMK1, CAMK1G, CAMK2A, EGFR, PAK1, RAF1, RPS6, CAMK2B, CCND1, MAP2K1, STAT5B

Column: 41540_2024_417_MOESM10_ESM.xlsx-Massacci_et_al_gold_standard-Unnamed_1
Genes (32): MAP2K2, XYLT2, MYC, STAT5B, TSC2, GRB2, FYN, CBL, FOXO3, KRAS, MAPK1, AKT1, RAF1, BCL2, MAP2K1, AKT3, PTPN11, PTPN6, FLT3, MTOR, RPS6KB1, NFKB1, EIF4EBP1, CREB1, AKT2, STAT5A, PIK3CB, BAD, NRAS, PIK3CA, PIK3CD, SHC1

Column: 41540_2024_417_MOESM11_ESM.xlsx-EGF-network_nodes-Unnamed_1; 41540_2024_417_MOESM11_ESM.xlsx-EGF-network_edges-Unnamed_1
Genes (68): MAPKAPK2, MAPK9, ROCK2, GEM, HSPB1, KSR1, JUN, SGK1, ATM, EEF2, ATF7, PRKCD, CD44, RPS6KA2, MAPK1, PRKCE, CALM2, HES1, SLC2A1, AKT2, PPP2CA, PAK2, EP300, MAP3K14, RPS6KB2, PTPN11, MAPK3, VAV2, RAF1, HDAC1, MTOR, RAC1, MAPK11, ABL1, PRKAA1, EEF2K, MAPK8, CDK4, CSNK2B, CDC7, PRKCA, PTPRA, CDK2, MDM2, PRKAA2, MAP2K3, RPS6KA3, INSR, MAP3K5, CDK1, BRAF, RHOA, MAP3K7, PAK1, FLT3, MAP3K8, YES1, EGFR, PDPK1, MAP2K6, RPS6KA1, PRKDC, MAPK14, CALM1, RANBP3, RPS6, EPHA2, PTEN

Column: 41540_2024_417_MOESM11_ESM.xlsx-EGF-network_edges-EGF-network_edges
Genes (54): MAPK11, YES1, PRKCA, GEM, SGK1, MAP2K6, RPS6KA3, AKT2, MAP2K3, CDK2, MAPK14, KSR1, EGFR, MAPK9, ABL1, RPS6KB2, MAPK3, HES1, PRKCD, RAF1, CDK1, EEF2, PAK1, PAK2, PRKAA1, CALM1, CALM2, MDM2, JUN, RPS6KA1, MAP3K8, BRAF, MAPK1, EEF2K, MAP3K7, HDAC1, PRKCE, ATM, PRKAA2, VAV2, MAPKAPK2, RHOA, MAPK8, INSR, EP300, PTPN11, PRKDC, RAC1, MTOR, MAP3K5, PPP2CA, RPS6, EPHA2, PDPK1
